Paper: PMC3989700
Source: Rummagene, which extracts columns of genes from supplementary tables. Genes are given as human symbols even where the study used another organism, and not in the table's order.

Column: fgene-05-00081.nxml--Gene_symbol
Caption: four large ASD cohorts of families for de novo exonic mutations (Iossifov et al., 20**1**)  Chromatin regulators associated with autism spectrum disorders*ADNPARID1BCHD7CHD8CREBBPHDAC4MBD5MECP2NSD1POGZSETD2SUV420H1
Genes (12): ADNP, ARID1B, CHD7, CHD8, CREBBP, HDAC4, KMT5B, MBD5, MECP2, NSD1, POGZ, SETD2
